Paper: PMC8586438
Gene lists read by software from the paper's tables and supplementary files (Rummagene). Names were converted to human gene symbols, whatever the organism studied; row order is not kept.

Column: mmc2.docx-1-Osteo_chondrogenesis
Caption: Multimedia component 2
Genes (32): RUNX2, OSTN, COMP, TMEM119, TGFB1, CCN2, TNFRSF11B, FGF2, VCAN, SOX9, BMP6, LUM, PDPN, BGN, SPARC, MGP, FGF7, BAMBI, COL11A1, IGFBP3, BMP2, FGF5, BMPR2, BMP4, COL1A1, SPP1, FN1, DCN, PTHLH, POSTN, CCN4, GREM1

Column: mmc2.docx-1-Angiogenesis
Caption: Multimedia component 2
Genes (27): ANGPTL2, PROK1, BCAS3, LXN, FLT1, ESM1, PGF, PDGFA, KDR, PFKFB3, SERPINE2, STC1, PDGFRB, CXCL12, FGF5, CSF3, VEGFA, CDCP1, VEGFC, EPAS1, CXCL1, HBEGF, EREG, ANGPTL4, FGF2, FGF7, GATA2

Column: mmc2.docx-1-Anti-angiogenesis
Caption: Multimedia component 2
Genes (7): EFEMP1, FBLN5, ANGPTL1, ANGPTL7, SERPINF1, ADAMTS1, PF4

Column: mmc2.docx-1-Adipogenesis
Caption: Multimedia component 2
Genes (10): LMO3, FABP3, HIF3A, ACSL1, EBF1, ALOX5AP, MEST, IRS2, PIK3R1, PPARG

Column: mmc2.docx-1-Anti-adipogenesis
Caption: Multimedia component 2
Genes (6): WNT2, STRA6, CRABP2, RBP1, RDH10, CPA4
